Paper: PMC9817019
Gene lists read by software from the paper's tables and supplementary files (Rummagene). Names were converted to human gene symbols, whatever the organism studied; row order is not kept.

Column: DataSheet_2.xlsx-SupplTable3-Genes_all
Caption: were repeated for the age-matched subset, but the results did not differ substantially (see **Supplementary Data**)  Click here for additional data file
Genes (806): SVOPL, DRD2, OTUD7A, KCNH5, SLC13A1, ZNHIT6, U2SURP, MAP1B, CD36, SULT4A1, DNMT3A, ROS1, MMP27, NRSN1, CDH9, HMCN1, SBF1, MGAM, TMTC1, CAPN15, KLHL13, SRPK3, PFKP, CYP26B1, NFRKB, NLGN1, SI, TRMT6, CHAMP1, MAGED1, MLLT10, DYNC1LI1, PARP14, ABCA13, SEMA5B, FHL2, SLCO4C1, OAF, DZIP3, C1R, METTL24, NUDT13, FASTKD5, AFDN, ARMC8, CRB3, FRY, KCTD10, NRXN1, MAGEB16, HAS2, RPUSD3, TAF10, PCDHA10, TRAF7, SCNN1B, CNGB1, STX16, LCOR, NRG3, SLX4, TIGD3, PITX2, SERPINB13, POU4F1, ZNF630, SYNGAP1, ZNF697, RIPOR3, ASPM, PIAS1, SH3BP4, ZNF835, UBQLN2, GPR27, FAM53A, ADCY1, UNC13C, LYPD6B, RHBDL3, NPHS1, CACNA1F, MED13L, IRS2, HNRNPLL, PLK2, PCDH18, MTMR10, DGKB, FERMT1, COL6A3, MIGA2, TMC6, PPP4R4, ABCA6, NALCN, DGKE, TMEM120A, KIAA1217, PTX3, TAFA4, DNAH7, UBN2, ANHX, LRRC53, CFAP97, TEDC1, CHRNA4, RRAS, PCDH10, GRM6, RBM15B, DOCK4, TSR2, ZFHX4, NHERF4, FRMPD4, MYO18B, GNA15, KLK15, ASB10, APRT, RFC1, QSER1, TDRD12, CNKSR2, ATP6V1E2, FAM135B, CTNNA2, PRSS55, TEX13B, GPR139, CNTN2, ZBTB25, TTPA, EML6, ERC2, HUNK, TTN, IRF5, FOSL2, GPER1, OCA2, BICRA, ADCY8, CRACR2A, GPR62, MYADML2, MYO16, FBXO17, PCDHGB2, CACNA1E, NLGN4Y, TRIM67, LZTS1, MGAT4C, SPEF1, DIO3, F8, TNRC6B, SEMA4G, INSRR, DGKI, TFRC, EVC2, CLPB, ATAT1, DPF3, HSPBP1, SEL1L2, EXOC4, NRXN3, CYLC1, MCM8, UNC80, REG3A, DNAJC5G, CHL1, ACHE, DCTD, H4C13, HLA-DQB2, TBCEL, CDH23, PDGFD, SCNN1G, SLC9A4, ZSCAN5C, NRK, C3orf85, RNF123, ZNF354C, KDM2B, GRB14, TNXB, BCL6B, MTA2, ADARB2, DDX27, NHLH2, GABRG2, ADAMTS14, VPS41, ARHGAP22, DHX38, EEF1A2, HMMR, PCDH7, TENT4B, PNMA5, SUPT5H, MYLK, KCNJ6, PRAMEF12, FSD1, ARHGAP6, ZNF639, SLC1A6, FDXR, ARHGEF18, PCDH9, CFAP43, TENM4, ATP13A4, PCDHGA11, PRLR, IGF1, ADAMTS18, IQGAP1, MEOX2, S1PR2, TBX15, UGT2A1, HCN4, PTPRD, SLC27A6, PALM3, USH2A, CYTH1, PSD3, TM9SF1, ITPRID1, CRY1, GSG1L2, KCNS3, LASP1, FAT1, PGBD5, SLC22A25, CPNE6, HEXA, SST, LRRC8C, MMRN1, TEK, SASH1, CEP350, MAP3K13, PCYT2, ABCA3, FAT4, SOAT2, COL4A2, CEP135, ATG3, CHPF2, SCYL2, ACTG2, SAXO4, TECTA, GFOD2, FANCG, SHROOM2, PRSS41, TACC1, PAK3, MINDY4, PCDH19, TMEM94, ALDH1A3, SH3PXD2A, TBX1, HHIPL2, BICD1, DHRS11, KCNH8, PRPH2, PTPN13, CPNE5, AFF2, SCN8A, CAT, ZNF48, SPEG, ZNF426, VWF, MPL, ZNF141, RNF213, P2RY6, DMD, NSMCE3, CFAP53, TNFSF12, GZF1, IQSEC1, PREPL, SLC2A2, PRNP, USF3, ELAVL2, KNDC1, PKD1L2, SMAD5, NKD2, SMARCB1, DOCK1, ASF1B, EGLN1, KATNIP, SATB2, MALRD1, COQ9, LATS2, OTOS, CAMK2N2, TBC1D8B, SYDE1, MARCKSL1, ARMC9, CEMIP, ZFYVE28, AASS, ADARB1, CFAP95, CRISPLD2, ARID1A, HMCN2, KCNMB2, CSTF2, KCNJ12, TMPRSS2, PKD1L1, SCN2A, TUBA8, LMF2, ZNF77, ATOSA, NMNAT2, EPPK1, SLITRK2, RXFP3, SSBP3, PCLO, OR4D1, ZNF596, MUC19, NDNF, DGKQ, RNF150, P2RY2, PUM3, FCRL3, PLB1, RBMXL2, HHIP, NAT2, ZNF530, UNC13B, CCDC80, FZD10, CXCR1, ABCB6, PLN, PSME4, OTOG, GRIA3, TACC2, ESRRB, KHSRP, POM121L2, CLEC12B, ANKRD26, TYR, KNTC1, CELSR2, CSMD3, MUC22, STAT3, CCDC171, CHST8, UCHL1, FLRT2, AKAP12, ENPP1, KRT76, CCL26, NYNRIN, YBX3, ABLIM3, NACAD, PSPN, PXDNL, PLEC, MUC5B, ASPSCR1, PARP11, CYB5R1, POLRMT, FGA, PKHD1, HDAC4, RD3, HSPG2, SPTBN1, TMEM176A, SNAI1, NCOA7, INHBA, DSCAML1, ARMH4, PCDHA11, TEDC2, MOG, NSUN7, C6orf118, GRIK1, PKDREJ, SLC7A4, TAS1R1, OR51Q1, PLCD1, PTPRF, FIBCD1, ZNF223, SEL1L3, CCAR1, DUXB, NALF2, MYLK4, ARHGEF28, GP2, LRP5, GPR149, TRIM47, RIOX1, KIF1B, EPHA4, ESRP1, SLC30A8, CEP55, PLAU, PBX1, COL11A1, MTMR8, DMXL1, EYA1, ADCY5, TOR4A, BRINP1, PRX, NHS, FBN2, ZFTA, CLDN14, GSPT2, EYS, UBA2, PPP6R1, RYR1, LRRN4CL, NAV3, ZNF644, HRH2, BFSP1, GRK1, MAMDC4, DPP6, YIPF6, ZNF423, CRYBG3, SCLT1, MAML1, DLG2, DNAH5, SHD, NEK2, PISD, AK3, SFRP4, HTR1A, FBXW8, CCDC39, OPHN1, ARHGEF40, TMEM60, ABCC9, KCNV1, PI16, KLHL4, COL6A6, FAH, NLRC5, TRPC3, MECR, CRISP3, OBSCN, DNER, CEP85, RAB44, FZD5, SCUBE2, KLF15, PDGFRA, TNS1, SEMA6A, SPRR1A, CYB561A3, IQUB, MTUS2, SLC22A8, OR52A5, ANKRD24, IKZF3, PGRMC2, CSF2RB, ALG13, KDSR, PPFIA4, CSNK1E, PON3, LINGO1, NIN, ATP5F1A, CRTC2, IRX4, ACSS3, CDH20, RUBCN, ZNF721, KCNV2, KLF5, LPP, SCAF11, SCN5A, DST, MED15, CAMSAP2, PROM2, ISM2, RDH10, DCXR, ISOC1, PIK3C3, ANKRD29, MISO1, CNTN6, UBR7, FAT3, BSCL2, MSL1, CTRB1, PTPRZ1, ZNF296, STRBP, PTPRT, FASN, SYNE2, SEMG2, MGAT4B, GFRAL, NEU2, ACLY, SPATA1, ADCY10, CORIN, HRC, PSMA1, ICE1, OLFML2A, AMER1, ZBTB2, CCNC, RNF180, PIP4P2, DYNC2H1, OSBPL10, ABCA8, DSG3, PRDM16, SNRNP27, LSM11, C6, ZNF541, NOTCH1, DMTN, ACACB, NYAP2, MAP1S, CPSF3, GK2, KIAA1549L, RRP9, ASXL3, AUTS2, GNB5, CCDC85B, PIWIL1, EXO1, STRN3, ARSF, KRTAP1-4, GRB7, LRRC58, CELSR3, WLS, EIF4G2, FAM13C, PHRF1, CCDC18, CD93, TTC29, CPQ, GRID2, RGS6, OR52M1, SPPL2B, NKAIN1, TBC1D10B, FER1L5, A4GALT, AHNAK2, FPGT-TNNI3K, CACNG2, KCNIP1, SREBF1, FGFR2, ECI1, ADAM2, LRPPRC, CACNG1, AWAT2, EPB41L3, MYH6, TSKU, TTC23L, POU6F2, NPTX2, KIFC2, BCAS3, IL1RAP, SPRY4, TCP11L1, PTPRS, MINDY4B, SLC67A1, CWC22, EPHA5, RAB41, RBCK1, MSH6, ADAM29, ARFGEF2, HIPK1, TIMM29, TP63, DET1, ANK2, CALR, OLFM4, NAGLU, COL6A1, ATP13A5, IGFBPL1, TDRD5, CRACDL, ZNF566, MS4A18, SH3BP2, ENTPD2, SPRR2D, NACA, COL12A1, KIF25, PTBP2, GPR50, TG, GPR158, SPART, TJP1, RNF31, ADGRL3, GPS1, NLRP12, SSUH2, ATP1A2, POLR1E, BRPF3, FUT1, CABIN1, TFAP2D, NTRK3, VWA5B2, CUX2, CDKL5, KIF19, ALX3, REV3L, CCDC38, PATJ, FOXC2, MARK4, TNRC18, ABCA2, MAJIN, DNAH9, TGFB3, CREB3L1, SYNPO, RNF151, DCPS, COL4A5, CLSTN2, DENND3, SORCS1, PDILT, TMC3, INHA, PCDHB16, GNB1L, HDAC9, PXDN, ISLR2, SPEF2, SHANK2, GSR, BEND7, HS3ST1, DNAH1, CCM2L, CSMD1, USF2, FLNC, PCYT1B, SEC31A, ZMAT3, ADAMTSL3, DNAI1, LIPE, SUPT16H, TOPORS, ZMYND12, RTN1, GPR21, SLC7A2, LMF1, EVX2, NLGN2, MMP16, MPP7, KCNA10, TNFSF14, CCDC3, TMC2, HTR6, KIAA1549, CSNK1A1L, CCDC33, GPR179, SPEN, PALLD, LOXL2, TEFM, GDF9, PHETA1, THBS3, FGB, KRT23, PRKAR1B, GYS1, SULT6B1, TRO, PIK3AP1, FN1, TMEM158, ADAMTSL1, ZNF2, CLCA1, OTUB2, VPS13D, AQP1, RND3, OXTR, CFAP44, PCDH15, PAPPA, IARS1, LRFN5, USH1C, FCN1, PTF1A, CELSR1, MUC16, GRIK2, ABCB5, MYT1L

Column: DataSheet_2.xlsx-SupplTable3-Genes_CD4
Caption: were repeated for the age-matched subset, but the results did not differ substantially (see **Supplementary Data**)  Click here for additional data file
Genes (216): GRID2, ASXL3, SLC9A4, RRAS, FGFR2, NALCN, MLLT10, MINDY4B, HS3ST1, GNB5, PKD1L2, CCAR1, CSMD3, RIOX1, TENM4, TAS1R1, GSG1L2, ZNF2, OTOG, ARMC9, C6orf118, CACNG1, FZD10, EXOC4, OAF, SCNN1B, NUDT13, RAB44, FBXO17, TEDC1, DYNC1LI1, ZNF223, OTUD7A, SCN5A, MYLK4, FZD5, FAT3, SSUH2, ATAT1, TOR4A, SPPL2B, SVOPL, PCYT1B, NAGLU, PCLO, TMEM60, HHIP, HRH2, KNDC1, MALRD1, PALLD, SH3PXD2A, ARHGEF40, FAH, IL1RAP, PTPRT, GPR179, NRXN1, PREPL, LIPE, TIGD3, HSPBP1, MMRN1, NDNF, MPL, RIPOR3, DGKQ, CCDC38, CACNA1E, AHNAK2, SPEG, TRO, PCDH18, PTF1A, ERC2, FLNC, CORIN, TNRC18, SPEF1, ADAM29, MARK4, CYTH1, KNTC1, GPR21, KLHL13, ASB10, ZNF141, PI16, NEK2, MAP1B, SHROOM2, PXDNL, KIF1B, TMC2, CEMIP, CREB3L1, CSMD1, CCDC39, KLF5, ZNF354C, GDF9, RNF31, MYLK, SPEN, KLK15, DUXB, FAT1, INHBA, QSER1, DCPS, PCYT2, PRX, PITX2, ZNF48, TNFSF12, NFRKB, COL4A5, CEP135, ARHGAP6, PLEC, HDAC4, LINGO1, EVC2, MYT1L, HUNK, NRG3, CLEC12B, PCDHB16, SAXO4, EPPK1, EPB41L3, MYO18B, NKAIN1, TTC23L, PCDH19, PARP11, LMF1, COL6A6, PPFIA4, CPNE5, STX16, CYLC1, ABCC9, SPATA1, ISOC1, ATOSA, SULT4A1, F8, NALF2, DYNC2H1, ADAMTSL3, TACC2, ARHGEF28, HIPK1, PAK3, TBC1D8B, NYAP2, TMEM94, DOCK4, LRPPRC, SOAT2, UCHL1, MIGA2, KCNJ6, FER1L5, CABIN1, CSNK1E, VWF, MUC16, UBA2, DNAJC5G, CRISP3, ABCA13, S1PR2, OTUB2, CLSTN2, CSF2RB, IRX4, AASS, H4C13, CRISPLD2, SNRNP27, CCDC85B, CDH23, SCYL2, SYNPO, U2SURP, NAV3, SREBF1, MECR, TJP1, DNAH7, PUM3, FCRL3, PLCD1, NRK, OLFML2A, SEMA4G, PCDHA10, TMEM120A, USF2, MEOX2, APRT, SLC30A8, ALG13, DET1, STRBP, RND3, PNMA5, KLHL4, IRS2, PTPRF, GFRAL, FGA, MAGEB16, RPUSD3

Column: DataSheet_2.xlsx-SupplTable3-Genes_CD8
Caption: were repeated for the age-matched subset, but the results did not differ substantially (see **Supplementary Data**)  Click here for additional data file
Genes (612): STRN3, CNTN6, NSMCE3, ARFGEF2, SCNN1G, DMD, ZFYVE28, PPP6R1, SEMA5B, CTRB1, SI, GABRG2, ZNF426, TM9SF1, RFC1, MYO16, FBN2, CRTC2, MAJIN, OR51Q1, CALR, CPNE5, PLN, CHPF2, POM121L2, AASS, PSMA1, INHA, TBX15, ACLY, SERPINB13, DLG2, GP2, ISLR2, OCA2, DNAH5, FSD1, TRMT6, EVX2, EGLN1, TRPC3, BRPF3, MPP7, COL4A2, TBX1, CAPN15, ZNF835, GSPT2, SH3BP4, HEXA, PRDM16, GFOD2, KIF25, FZD10, DPP6, ELAVL2, GPR62, HHIPL2, SLC1A6, TEX13B, ACHE, SLX4, PRPH2, TDRD5, PDILT, SULT6B1, SUPT16H, LSM11, FAT1, CACNA1E, RBM15B, CSTF2, ANKRD24, TDRD12, ADCY5, PXDN, TG, PCLO, NTRK3, IRF5, CAT, SST, CRACR2A, ZNF721, SRPK3, ATP5F1A, TMC3, CDH9, USF3, DNMT3A, GPS1, KDM2B, EPHA4, LRRN4CL, TSR2, MED13L, TRIM47, GPR139, RD3, ABCB5, KIAA1217, RHBDL3, IQUB, CTNNA2, CCDC171, SEC31A, MMP16, CCDC80, PFKP, RUBCN, SMARCB1, ARSF, AMER1, ZMAT3, ZNF530, IGFBPL1, KIAA1549, SPRY4, DSG3, PSME4, ACTG2, GRK1, PAPPA, ARMC8, FLRT2, HMCN1, C3orf85, RDH10, PTX3, MTMR10, SEL1L2, TAFA4, POLR1E, ZNF77, TBC1D10B, ZBTB2, CELSR2, NPTX2, PIP4P2, FASN, PPFIA4, FGB, LOXL2, ISM2, CCL26, DSCAML1, SLC27A6, NMNAT2, CCDC18, ADAMTS14, ZNF566, AFDN, IARS1, FIBCD1, DIO3, CFAP44, C6, DNER, TEK, PARP14, SLC22A8, HTR1A, HNRNPLL, CFAP43, FDXR, ADARB2, SORCS1, ABCB6, CCM2L, ATP1A2, CLPB, SYDE1, CFAP53, RAB41, PSPN, CD93, LRFN5, OR4D1, ADARB1, HTR6, ATP13A5, BRINP1, FOXC2, ACSS3, SATB2, LRRC58, TOPORS, OR52A5, CRACDL, CUX2, PROM2, ASF1B, TFAP2D, GNA15, MOG, MUC19, SUPT5H, DNAH1, LMF2, GPR27, REV3L, ZNF697, ABCA6, SHANK2, MYH6, MALRD1, MAML1, ABCA8, PDGFD, LRP5, SMAD5, LASP1, CEP350, NAT2, DGKE, SH3BP2, ALDH1A3, MTA2, FHL2, TEDC2, TCP11L1, METTL24, PCDH15, ARHGAP22, CEP85, MCM8, GRB7, CHST8, PRLR, NHERF4, SNAI1, UGT2A1, TYR, ENTPD2, LATS2, GRB14, PCDHGB2, MAP1S, FAM53A, TEFM, GPR149, NLRC5, MAP3K13, TMTC1, CRB3, RNF151, P2RY2, CPNE6, CLDN14, KLHL4, SEL1L3, GSR, SLC13A1, MINDY4, KCNIP1, TAF10, ADAMTSL3, HDAC9, CLCA1, COL6A1, BEND7, SCN8A, RYR1, SEMG2, EIF4G2, MYT1L, HMCN2, SCAF11, UNC13B, BCL6B, COL11A1, INSRR, ITPRID1, CELSR1, DNAI1, ESRP1, MTMR8, DGKB, ATG3, AQP1, MSL1, SPART, KRT76, TMPRSS2, SPRR2D, BICRA, FERMT1, FN1, BCAS3, ADCY1, PHRF1, RNF180, COL12A1, MAMDC4, HCN4, NKD2, UNC13C, OPHN1, LCOR, ZNF630, DCXR, EML6, OLFM4, NYNRIN, CDKL5, CAMK2N2, ASXL3, ZNF596, PCDH10, BSCL2, CDH20, GK2, USH1C, VPS41, CRY1, KIAA1549L, IQGAP1, TIMM29, DMXL1, LRRC8C, P2RY6, PTPRZ1, ADAM2, TFRC, DDX27, PRKAR1B, SLC7A4, KCNV2, OXTR, SPTBN1, RRP9, CNTN2, PIWIL1, ABLIM3, PAK3, PALM3, EYA1, SSBP3, NLGN4Y, NRXN3, FAT4, TTPA, FZD5, TNRC6B, ZNF639, OSBPL10, LRRC53, HLA-DQB2, ACACB, HRC, MSH6, AKAP12, TMEM158, RGS6, ADCY10, CCDC33, FPGT-TNNI3K, MGAM, PIK3AP1, PPP4R4, RTN1, ZBTB25, PLAU, ARID1A, DNAH9, MYO18B, SBF1, TNXB, DRD2, NRK, CYB5R1, UBN2, HSPG2, MED15, NACAD, SCN2A, COL6A3, ANK2, OTOS, PDGFRA, USH2A, PCDH9, MGAT4C, MARCKSL1, ABCA2, ZNF423, SFRP4, GNB1L, YIPF6, CFAP97, CWC22, NLGN2, CCNC, AFF2, C1R, KATNIP, TUBA8, TACC1, RNF150, POU4F1, NPHS1, PCDHGA11, PCDH7, GYS1, AUTS2, MTUS2, KCNA10, SLITRK2, CYP26B1, PRSS41, LZTS1, KCNV1, SLC7A2, GPR50, PRNP, KLF15, LPP, VWA5B2, RNF123, DZIP3, KNDC1, CPSF3, CHAMP1, ICE1, OR52M1, YBX3, ATP6V1E2, ANKRD26, SLC2A2, BFSP1, IQSEC1, UBQLN2, HUNK, RXFP3, TTC29, CFAP95, EPHA5, ENPP1, ROS1, STAT3, CRYBG3, ZSCAN5C, KIF19, CPQ, CD36, LYPD6B, PLB1, KCNH8, PRSS55, COQ9, CCDC85B, GPR158, KRT23, KCNJ12, TP63, TRIM67, PKHD1, IKZF3, MUC5B, HAS2, KCNH5, CACNA1F, MS4A18, FANCG, ZMYND12, A4GALT, SEMA6A, KDSR, DST, THBS3, NSUN7, ZFHX4, NOTCH1, DCTD, VPS13D, MGAT4B, SYNE2, NHS, SCLT1, NCOA7, TMC6, GRIA3, ABCA3, DOCK1, IRS2, MYADML2, TMEM176A, KCNMB2, RBMXL2, PRAMEF12, MISO1, FASTKD5, CXCR1, AK3, EYS, DENND3, PTPRS, ECI1, TTN, TRAF7, GRM6, CELSR3, PTPN13, SASH1, MMRN1, DPF3, POLRMT, CAMSAP2, IGF1, ANHX, SLC67A1, TGFB3, UBR7, FRMPD4, DMTN, KHSRP, GRIK2, FRY, CACNG2, ZNHIT6, SYNGAP1, ZNF644, TENT4B, ADAMTS18, REG3A, SLCO4C1, PSD3, FOSL2, ATP13A4, SPEF2, DGKI, OBSCN, KRTAP1-4, MAGED1, TNFSF14, FAM135B, SPRR1A, FCN1, PIK3C3, CYB561A3, TBCEL, ALX3, ZNF541, GPER1, PON3, FBXW8, PBX1, WLS, PCDHA11, EXO1, SLC22A25, CHRNA4, SHD, PTPRD, PLK2, NHLH2, ARHGEF18, ASPM, PGRMC2, CSNK1A1L, CNGB1, AWAT2, DHRS11, CHL1, BICD1, CEP55, TSKU, PIAS1, TECTA, RNF213, CNKSR2, ARMH4, NIN, PKDREJ, ANKRD29, HMMR, KIFC2, MMP27, POU6F2, GRIK1, DHX38, KCTD10, ZNF296, PISD, NLRP12, ZFTA, EEF1A2, ADCY8, UNC80, RBCK1, PHETA1, NACA, ADGRL3, ASPSCR1, FAM13C, GZF1, ADAMTSL1, ESRRB, NRSN1, PKD1L1, MUC22, MUC16, NLGN1, NEU2, CCDC3, TNS1, SCUBE2, PTBP2, FUT1, KCNS3, PGBD5, PATJ

Column: DataSheet_2.xlsx-SupplTable3-Genes_CTRL
Caption: were repeated for the age-matched subset, but the results did not differ substantially (see **Supplementary Data**)  Click here for additional data file
Genes (312): FHL2, DNAH1, REG3A, AASS, EVC2, DET1, TGFB3, TNRC18, ABCA6, TRIM67, LASP1, KCNV1, NRXN3, HMCN2, HMCN1, FUT1, COL4A5, CYB5R1, UBA2, MARCKSL1, MCM8, FSD1, PI16, IL1RAP, NLRP12, ADCY1, RAB41, PTPRZ1, ADAMTS14, ZMAT3, PRLR, ENTPD2, KIFC2, MTMR10, CCDC171, FBXO17, SPRR2D, BRPF3, CAMK2N2, CRB3, PDILT, ERC2, FCN1, TRIM47, LOXL2, RPUSD3, CCDC85B, ALX3, RNF151, RBM15B, SBF1, NFRKB, TTPA, PLK2, BICRA, CWC22, SCYL2, LMF1, GSG1L2, RND3, MMP16, IRS2, U2SURP, PIWIL1, TDRD12, EML6, PTPN13, ARHGAP22, ZNF639, DNER, C6, RBCK1, S1PR2, TBC1D10B, PATJ, EVX2, NOTCH1, NLGN4Y, SOAT2, FAM53A, NYAP2, TBC1D8B, PFKP, DSCAML1, TNFSF14, AWAT2, YIPF6, ACTG2, CCDC80, GP2, EIF4G2, PDGFD, MTMR8, NMNAT2, ARMC9, FGA, ICE1, P2RY2, SHANK2, LYPD6B, LSM11, LRRC8C, SEL1L2, DNAH9, ABCA8, SYNPO, RRAS, ARMH4, FER1L5, USH1C, OBSCN, MAP3K13, INHA, ANKRD26, AFDN, CYP26B1, SEMA5B, GRM6, UCHL1, GDF9, MMRN1, PTF1A, CYTH1, SLC7A2, SPEG, DGKQ, TMC3, PSPN, GPR158, MAGED1, SLC27A6, TBX1, PALLD, ZNF48, KRTAP1-4, HAS2, GPR21, TMC2, RXFP3, FASN, CELSR2, CAMSAP2, EYA1, ABCB6, DYNC2H1, MISO1, MAP1S, ESRP1, USH2A, CAT, DMTN, MYADML2, KHSRP, PAPPA, RNF150, ATP13A5, FAT4, SCAF11, SST, THBS3, ZFHX4, KCNJ12, COL12A1, SLC2A2, FIBCD1, STRBP, KRT23, UNC13B, OTUB2, INSRR, DGKB, MALRD1, GRIA3, AK3, MMP27, RHBDL3, PCDH10, GPS1, FOXC2, NCOA7, CXCR1, FGB, DSG3, MUC22, FANCG, ZNF423, ISOC1, ARSF, INHBA, FAT3, FLNC, TRPC3, IARS1, PRAMEF12, PCLO, HRH2, HSPG2, ZNF296, MUC19, FZD10, ADCY8, HNRNPLL, ISM2, TENM4, TBCEL, KCNA10, ALDH1A3, KLHL13, DYNC1LI1, CEP85, OR52A5, NSMCE3, STX16, ZNF141, PRX, BCAS3, DIO3, CFAP97, PRKAR1B, VWA5B2, MOG, SCNN1B, GPR27, CACNA1E, LPP, CSMD1, CLPB, CPQ, CD93, MSH6, GPR149, ABCB5, LRPPRC, PCDHGB2, ATOSA, LATS2, PALM3, NHLH2, PIK3AP1, MPL, ZFYVE28, GSR, ADCY5, CUX2, SPTBN1, PARP14, MGAT4C, DCPS, CLEC12B, CCNC, MINDY4B, SCN5A, FBN2, SLC9A4, ARHGAP6, CCL26, CSNK1E, CORIN, CEP55, CABIN1, NLGN2, KNDC1, FOSL2, CNGB1, HMMR, RNF180, POM121L2, NSUN7, SULT4A1, POLRMT, EYS, NHERF4, HIPK1, CFAP43, NLRC5, SLC7A4, GPR62, ABCA2, MEOX2, SCN2A, TTC23L, TG, REV3L, EXOC4, TRAF7, NKAIN1, CREB3L1, TMEM60, MAMDC4, SLC22A8, PKD1L2, SLC1A6, ROS1, SYDE1, FASTKD5, MED13L, TMEM176A, PBX1, PCYT1B, GZF1, USF2, IKZF3, HUNK, CNKSR2, TMEM120A, SPPL2B, CDH23, ZNHIT6, DGKI, LRRC53, DPF3, PLCD1

Column: DataSheet_2.xlsx-SupplTable3-Genes_MS
Caption: were repeated for the age-matched subset, but the results did not differ substantially (see **Supplementary Data**)  Click here for additional data file
Genes (518): DNAJC5G, HRC, SNRNP27, ATP6V1E2, PLEC, TTN, TEDC1, FAM13C, BCL6B, PPP4R4, MECR, USH2A, KCNH8, TEX13B, PCDH15, SPEF1, ATG3, RD3, MED15, ABCC9, CHL1, PIP4P2, PAK3, FRMPD4, FZD5, CCDC18, GRM6, ZFTA, PTX3, ANK2, PDGFRA, CD36, NALF2, KCNH5, HLA-DQB2, TOR4A, IGF1, GPER1, SPRY4, NUDT13, VPS13D, YBX3, CRACR2A, RIPOR3, MYO18B, AMER1, CFAP44, PKD1L1, ACLY, NLGN1, KLHL4, LMF2, ADAMTSL3, CRTC2, CRISP3, GNB5, TP63, RUBCN, CEP350, IRS2, POM121L2, PPFIA4, PCLO, MYLK4, IL1RAP, DOCK1, COL6A6, TACC1, TTC29, CHPF2, OTUD7A, AQP1, MLLT10, TNXB, LOXL2, TYR, ARID1A, TCP11L1, PRNP, MUC5B, HMCN1, PRDM16, ALG13, ANKRD24, GRK1, ELAVL2, FCRL3, SVOPL, TBX15, COL11A1, HHIP, DGKE, KRT76, LZTS1, RRP9, CYLC1, PIK3C3, SEMA6A, PITX2, NTRK3, PLN, ZNF566, ECI1, EXO1, PROM2, KIF25, KLF15, POU4F1, IQGAP1, MMRN1, CCM2L, PRSS41, MUC16, OTOG, NPHS1, PGBD5, SH3BP4, ABCA3, MIGA2, PTPRT, AHNAK2, MYO16, ZNF697, FRY, TFAP2D, DNAH7, SRPK3, MSL1, PKHD1, TAF10, CACNG2, PLB1, NEK2, SHANK2, RNF213, OLFML2A, NYNRIN, CACNG1, TMEM94, SPART, RIOX1, F8, GFRAL, OLFM4, SLC22A25, PCDHB16, CLCA1, OAF, PCYT2, GRIK1, TAS1R1, GNA15, PPP6R1, DST, NACAD, VPS41, GPR50, GRB7, TSKU, SLC30A8, IQUB, MS4A18, NRK, NKD2, PRPH2, C6orf118, OR4D1, OR52A5, KCNJ6, QSER1, TEK, ISLR2, ZNF835, ZBTB25, KIAA1217, SEC31A, KIF19, DENND3, ZMYND12, CFAP95, SMAD5, DNMT3A, CACNA1F, GYS1, EGLN1, CALR, KLK15, PGRMC2, IQSEC1, ARFGEF2, CAPN15, OSBPL10, TNFSF12, OR52M1, PCDHA10, PCDHGA11, CSF2RB, COQ9, SLITRK2, SSBP3, ACHE, PCDH18, PCDH9, CDH9, NRXN1, UBQLN2, ANKRD29, SAXO4, STRN3, MPP7, PUM3, PRSS55, ADARB1, KCNS3, MGAT4B, VWF, COL4A2, DMD, MAML1, PTPRS, TMPRSS2, GFOD2, P2RY6, ADARB2, PSD3, PXDNL, DNAH5, PLAU, AUTS2, KDSR, SEMA4G, CLDN14, CEMIP, FAT1, MTUS2, DHRS11, ADAMTSL1, ZNF630, RDH10, LRP5, ADAM29, HTR1A, ZNF426, TUBA8, SYNGAP1, CCAR1, ASPSCR1, SH3PXD2A, TECTA, CSTF2, DPP6, RTN1, CNTN2, PHRF1, HHIPL2, DLG2, CDKL5, DMXL1, OCA2, CPSF3, NACA, TFRC, ZNF596, SLC13A1, CYB561A3, TM9SF1, ZNF2, GRID2, PCDHA11, SPRR1A, CLSTN2, TENT4B, PHETA1, FLRT2, STAT3, LINGO1, DNAH9, SEMG2, AASS, BFSP1, MAJIN, CTNNA2, ABCA13, BRINP1, MTA2, TRMT6, SERPINB13, PTPRD, LRRC58, SPATA1, NIN, ZSCAN5C, FERMT1, SI, KCNMB2, SNAI1, ARMC8, KNTC1, UNC80, EPHA4, UBN2, AKAP12, NAT2, CELSR3, PISD, PREPL, TDRD5, NALCN, KCTD10, ARHGEF18, TMEM158, CSNK1A1L, DOCK4, ATP13A4, PARP11, RYR1, CCDC38, CPNE6, DUXB, MALRD1, CPNE5, SUPT5H, TAFA4, CSMD3, CRISPLD2, CHRNA4, FDXR, OR51Q1, ABLIM3, NRXN3, ANHX, HSPBP1, PXDN, MAP1B, ADAM2, ZNF721, PSMA1, MAP1S, OXTR, POU6F2, SULT6B1, C3orf85, RFC1, CEP135, SCN8A, TACC2, COL6A3, RBMXL2, PON3, SASH1, FPGT-TNNI3K, GK2, TNS1, CCDC39, FAM135B, SHD, TIMM29, ADGRL3, ASB10, ATP1A2, ARHGEF40, CELSR1, KATNIP, KCNIP1, UGT2A1, TIGD3, KNDC1, IGFBPL1, ESRRB, SCLT1, HS3ST1, SLC67A1, CCDC3, CCDC85B, BICD1, PCDH7, HTR6, ZNF644, NDNF, CACNA1E, C1R, ZNF541, CRYBG3, SMARCB1, CDH20, MGAM, AFF2, A4GALT, ASF1B, UNC13C, FGFR2, NAGLU, EPPK1, GPR139, SREBF1, SLX4, RGS6, OTOS, HMCN2, MYT1L, ZBTB2, SEL1L3, SPEF2, EEF1A2, ENPP1, ATP5F1A, OPHN1, PSME4, GABRG2, ASPM, TRO, LCOR, KCNV2, LRRN4CL, SPEN, NPTX2, ARHGEF28, ZNF354C, MYLK, GRB14, SLCO4C1, SCUBE2, FZD10, EPB41L3, PIAS1, FBN2, ADCY10, CNTN6, SUPT16H, DNAI1, NEU2, WLS, TSR2, LRFN5, RAB44, SYNE2, PCDH19, EPHA5, DCXR, FAH, ZNF77, SFRP4, ZNF223, HUNK, GSPT2, DRD2, FBXW8, TNRC6B, SATB2, MARK4, DDX27, COL6A1, METTL24, SHROOM2, RNF123, CFAP53, IRX4, MINDY4, IRF5, CRACDL, SCNN1G, DCTD, MAGEB16, KDM2B, ZNF530, POLR1E, TMC6, KIF1B, FN1, MYH6, LIPE, ITPRID1, APRT, ASXL3, GPR179, ACSS3, DZIP3, SH3BP2, NHS, VWA5B2, GRIK2, GNB1L, PTBP2, HDAC9, ADAMTS18, NAV3, KLF5, ATAT1, KIAA1549L, HDAC4, PKDREJ, PNMA5, CHAMP1, H4C13, CTRB1, SSUH2, DHX38, USF3, ACACB, HEXA, CRY1, PTPRF, BSCL2, BEND7, NRG3, CHST8, TMTC1, TEFM, CCDC33, TEDC2, HCN4, SORCS1, RNF31, NRSN1, UBR7, TJP1, TOPORS, KIAA1549

Column: DataSheet_2.xlsx-SupplTable4-Gene_refGene
Caption: were repeated for the age-matched subset, but the results did not differ substantially (see **Supplementary Data**)  Click here for additional data file
Genes (800): CNGB1, PCLO, ASB10, RD3, CNTN2, CYTH1, GPR149, MUC16, CPQ, CPNE6, HRH2, PPP6R1, TRO, PHRF1, GRK1, LZTS1, SCUBE2, A4GALT, PIK3AP1, SEL1L2, DPP6, ANHX, ECI1, SSBP3, FBN2, SBF1, IQSEC1, OPHN1, NEU2, RDH10, SLC1A6, PARP11, BRINP1, PARP14, PPP4R4, NTRK3, GPR179, KIAA1549, MYT1L, CPSF3, DHX38, EIF4G2, SYNGAP1, SUPT5H, FGA, ARMH4, ANK2, ARSF, KCNS3, NSUN7, EGLN1, CNTN6, MPL, PIWIL1, STAT3, LYPD6B, ZNF354C, KNDC1, ZNF721, TRIM47, EPHA4, TRIM67, VPS13D, CHL1, NRSN1, ATP13A4, HSPG2, BRPF3, USF2, LINGO1, MAGEB16, FGB, SLCO4C1, SPART, ADGRL3, CACNG2, PRSS55, CLDN14, TRMT6, DNAH9, ACACB, TNFSF14, PCYT1B, OTOG, MUC19, TMC3, PRX, C6, TMEM158, PSPN, OSBPL10, REV3L, ESRRB, FOSL2, KCNA10, CAMSAP2, GPR50, SPEN, CELSR3, ASPM, MYO18B, HUNK, ARMC9, TOPORS, RPUSD3, KRT76, ARMC8, SH3PXD2A, FOXC2, NEK2, RNF151, NFRKB, ARHGEF18, MAGED1, DSCAML1, LRRC58, SMAD5, MCM8, ZNF530, SEMA5B, RNF213, TACC2, SPEF1, CFAP95, CXCR1, DNAH5, CCDC171, SPRR1A, CHST8, CRISP3, RRP9, STRN3, ZNF541, ISM2, ABCA2, SCLT1, ZFHX4, NKAIN1, HRC, CFAP53, CTNNA2, CFAP43, TTPA, MIGA2, MINDY4B, CPNE5, TENT4B, LOXL2, CRY1, NRG3, FAT4, RXFP3, PALLD, ABCB6, TMC2, DENND3, CYLC1, CEP85, TP63, PLAU, PTPRD, STRBP, FCRL3, CACNA1E, RAB41, OTOS, GPR139, PTPRF, ADCY10, NSMCE3, DNAJC5G, KCNJ6, CCDC80, CLCA1, EVX2, EEF1A2, PI16, MYADML2, GRM6, ZNF644, DPF3, OR4D1, SLC67A1, CHPF2, GNB1L, ASPSCR1, KRTAP1-4, ISLR2, KLHL4, ASXL3, TFRC, SERPINB13, KIF25, PXDNL, SH3BP4, CCDC39, MECR, DET1, UNC13B, FBXO17, KCNV1, KIAA1549L, COL11A1, CSMD3, CFAP97, TUBA8, USF3, TTC29, COL6A6, AWAT2, EYA1, KLF15, TJP1, ACSS3, ASF1B, TAFA4, CYP26B1, ATP1A2, PALM3, ELAVL2, CEMIP, MTMR10, MEOX2, CCM2L, NRXN1, CTRB1, CCAR1, CDKL5, FCN1, NAV3, REG3A, HHIPL2, IARS1, PRSS41, PDILT, NALCN, FAT3, ANKRD24, DNAH1, FDXR, ABCA6, UBA2, SYDE1, COL12A1, GABRG2, ATG3, SVOPL, DIO3, HIPK1, TTC23L, POM121L2, ISOC1, ZNF223, KRT23, DGKB, CACNA1F, GPS1, NYNRIN, SYNPO, DNER, SSUH2, PSME4, PCDHA11, UNC13C, LRRC8C, RNF31, EPHA5, HMCN2, KCNH8, OR51Q1, OTUD7A, CCDC33, RFC1, MTUS2, CRTC2, CD93, ADARB1, MSL1, CDH23, ARFGEF2, CNKSR2, DYNC2H1, CYB561A3, GYS1, PCDH18, SYNE2, SLC9A4, GRIK1, ARID1A, SPTBN1, ZNF2, PRLR, SLC13A1, TNRC18, FLRT2, TCP11L1, HTR6, FLNC, RAB44, TOR4A, ARHGEF40, CORIN, ADAMTSL1, ABCB5, PTPRT, TSR2, DZIP3, TDRD5, PRDM16, NHLH2, ADAMTS18, BCAS3, RRAS, CRISPLD2, CELSR1, SI, LMF1, SPATA1, ATAT1, CFAP44, PRKAR1B, SREBF1, HMMR, CCDC85B, ABLIM3, C6orf118, CRYBG3, DOCK1, MGAT4B, ESRP1, ATP13A5, SHD, ZNF630, FER1L5, DHRS11, MPP7, PON3, MAJIN, MARK4, BICD1, CEP350, ADARB2, ATP5F1A, CLSTN2, DLG2, RNF123, TMC6, PKD1L1, RGS6, FHL2, FBXW8, PCDH19, MYH6, ZFYVE28, KLF5, MSH6, ABCA3, TIMM29, SCN2A, FRY, PKHD1, NYAP2, HS3ST1, ZNF296, ZNF141, AHNAK2, NLGN2, UBR7, TGFB3, TBCEL, MTA2, PSD3, CCNC, SRPK3, LRPPRC, MGAT4C, TRPC3, KCNH5, UBQLN2, TTN, MINDY4, PSMA1, INHA, MAP1S, RTN1, VWF, ZBTB2, FAT1, H4C13, SLX4, OCA2, DNAI1, SNRNP27, SHROOM2, KATNIP, EXO1, FSD1, KCNIP1, NRXN3, RBCK1, RIPOR3, METTL24, COQ9, PCDHB16, ZNF639, ACLY, KIAA1217, RBMXL2, HNRNPLL, STX16, GSG1L2, KDM2B, MYLK4, UBN2, CHRNA4, ZMYND12, ATOSA, EPB41L3, UNC80, ZSCAN5C, SATB2, ADAM29, SOAT2, DGKQ, OLFM4, GRB7, C3orf85, MTMR8, MARCKSL1, CUX2, TEK, NMNAT2, NHS, ADAMTS14, DGKI, ENTPD2, ACHE, PTBP2, AMER1, DRD2, BCL6B, YBX3, MUC22, TNRC6B, OLFML2A, SPRR2D, ZNF566, TEDC1, FGFR2, P2RY2, NRK, AK3, EXOC4, NACA, TMEM94, PLCD1, CREB3L1, SST, CAT, NHERF4, DGKE, TSKU, ZNF697, CCDC3, PGBD5, SCN5A, CEP135, PIAS1, PPFIA4, RBM15B, YIPF6, PATJ, HCN4, INHBA, RNF180, ADCY8, PITX2, POU4F1, PDGFD, NPTX2, USH2A, GRIK2, ROS1, FANCG, ABCA8, GZF1, CWC22, MUC5B, KCTD10, POU6F2, KCNV2, IQUB, TBC1D8B, DMXL1, CYB5R1, PCDH9, ZNF48, PHETA1, PFKP, FAH, DCTD, CAPN15, MAML1, ACTG2, CACNG1, OR52M1, KNTC1, ZNHIT6, LRRC53, PKDREJ, CSMD1, ARHGEF28, C1R, HMCN1, ZNF596, ATP6V1E2, SAXO4, AFF2, ZFTA, CSTF2, COL4A2, ITPRID1, CLEC12B, GNB5, TBX15, LRFN5, PLEC, SLC7A4, RHBDL3, GFRAL, FUT1, GPR21, PIP4P2, HDAC9, ABCA13, CRACDL, QSER1, PTPRZ1, FASN, COL6A3, GP2, LCOR, NAGLU, PCDHGB2, FERMT1, PUM3, EYS, TEX13B, TBX1, CD36, TMEM176A, SMARCB1, CDH9, THBS3, LSM11, AASS, DSG3, ADAMTSL3, BICRA, IKZF3, ADCY5, HEXA, ZMAT3, MAP1B, F8, OTUB2, PCDH15, TYR, GSR, MGAM, TBC1D10B, MED15, TEFM, TECTA, PNMA5, NLGN4Y, LIPE, KDSR, FAM13C, SCNN1B, KIFC2, TAF10, PLB1, SNAI1, SLITRK2, PLK2, EML6, DMD, ARHGAP22, PTF1A, GDF9, OR52A5, OAF, ZNF835, ARHGAP6, TDRD12, KIF19, SLC27A6, ANKRD26, GRID2, VPS41, APRT, NUDT13, SEMA6A, SPEG, DUXB, AQP1, VWA5B2, SUPT16H, NLGN1, NAT2, MMP16, HHIP, ALDH1A3, TAS1R1, PLN, PIK3C3, TFAP2D, SULT4A1, SULT6B1, PAK3, MLLT10, LPP, TM9SF1, CEP55, PCDHA10, CRACR2A, IRF5, NACAD, MMRN1, PCYT2, MALRD1, CRB3, ADCY1, FRMPD4, ZNF423, IL1RAP, PGRMC2, FZD10, NLRC5, MED13L, FAM53A, ERC2, BFSP1, NDNF, LASP1, NCOA7, PRNP, TRAF7, GNA15, PISD, SFRP4, CCDC38, SPEF2, LRP5, PROM2, CCL26, PCDHGA11, NALF2, ENPP1, SEC31A, KCNMB2, SPRY4, SORCS1, ABCC9, ICE1, SH3BP2, KIF1B, RND3, HSPBP1, CLPB, ADAM2, GSPT2, LATS2, PCDH10, PTPRS, SCN8A, SLC2A2, KLHL13, FZD5, IRS2, NLRP12, CHAMP1, COL6A1, EPPK1, OBSCN, AUTS2, TEDC2, TG, NKD2, FIBCD1, BSCL2, CDH20, PREPL, DDX27, EVC2, TMEM120A, CCDC18, ANKRD29, PTPN13, USH1C, INSRR, RNF150, PRAMEF12, NIN, LRRN4CL, DST, SHANK2, SCAF11, HAS2, TMEM60, IGFBPL1, MMP27, TMTC1, FASTKD5, DNAH7, SCYL2, COL4A5, SEMG2, RYR1, RIOX1, PCDH7, RUBCN, TENM4, ZNF77, MISO1, TIGD3, DCPS, CABIN1, ZBTB25, WLS, UCHL1, DCXR, SLC22A25, P2RY6, FAM135B, DNMT3A, CAMK2N2, MYO16, PBX1, ALX3, PRPH2, MS4A18, GPR62, CELSR2, MAMDC4, DOCK4, MAP3K13, CSNK1A1L, IQGAP1, TNS1, POLR1E, BEND7, TMPRSS2, GRB14, GPR27, ZNF426, ALG13, SLC7A2, GRIA3, PDGFRA, AKAP12, SEMA4G, NOTCH1, IGF1, PAPPA, TNXB, MOG, DYNC1LI1, PTX3, IRX4, CALR, HLA-DQB2, GPER1, S1PR2, SASH1, MYLK, CSF2RB, FN1, SLC22A8, SEL1L3, LMF2, SPPL2B, GPR158, POLRMT, HTR1A, OXTR, KLK15, SLC30A8, GFOD2, TACC1, HDAC4, NPHS1, PKD1L2, GK2, DMTN, AFDN, PXDN, SCNN1G, U2SURP
